Gene lists read by software from the paper's tables and supplementary files (Rummagene). Names were converted to human gene symbols, whatever the organism studied; row order is not kept.

Genes (33): MYH2, MYH8, LMOD2, MYH7, TPM2, MYL11, TNNT3, ACTA1, OBSCN, MYBPH, ACTN2, TNNC1, LDB3, NEB, MYOT, MYL1, OBSL1, TNNC2, TNNI1, MYBPC1, TTN, MYBPC2, ACTC1, MYH1, MYOM3, MYH3, LMOD3, MYL4, MYOM2, MYOM1, TNNI2, MYH7B, TNNT1
Column: elife-76649-supp1.xlsx-8_selected_list_for_figure_3C-gene_name; elife-76649-supp1.xlsx-8_selected_list_for_figure_3C-ensembl
Caption: the quality of the transcriptomics dataset with principal components analysis (Figure 3—figure supplement 1, **Supplementary file 1**)  Raw and normalised RNAseq data of undifferentiated (SKGM), day 7 and day 15 myogenic cultures.GO-term enrichments of all 10 Mfuzz clusters

Genes (1303): TTLL1, NXPE3, EGFLAM, BICDL1, YEATS2, TRPC1, SEC14L5, AIF1L, COLEC12, LOXL4, ACSF2, SEMA4G, DOK7, UBFD1, CLU, EPHX2, GALNT3, ATP1A4, CLCN4, NEUROD4, GAS2, SVIL, BIVM-ERCC5, ZDHHC11B, PLPP7, PPP1R1B, CCT6B, NDUFB1, SRPK3, ALKBH7, GSN, FXYD6-FXYD2, MIDEAS, CHD2, MYOM1, NRIP2, SGCA, ASAH1, MGST3, CA4, ANKRD24, SLC29A4, DEAF1, BTBD9, CILP, PTGIS, NHEJ1, SLC25A12, SDK1, DST, ZIC4, DOCK10, KCTD13, TRANK1, ALDH1A2, SVEP1, ZNF19, SLC6A1, B3GNT9, PLAC1, EMID1, MAN1C1, CDK20, AKR1C2, PTPRG, TUBB4A, SLC25A27, CLK1, SPIN2B, SLC12A5, ACAD11, AJAP1, NPY, BCL9, BORCS5, BCDIN3D, CERS1, NR2E3, BBS4, SCARB1, ARMCX2, ABHD4, MTERF4, ACP6, ARHGAP26, BECN1, VWA1, CUBN, SIGIRR, GNAS, CCDC3, TBC1D20, LIMD1, SERINC4, CACNA1G, PODN, MYT1, TTLL11, CCDC127, LTBP4, PXMP4, LAMA2, PDGFRL, SLC24A2, SEMA4B, AGAP2, RASSF2, GVQW3, SPAG4, DAPK1, HEXIM2, SLC35D2, IFI27L2, PLAGL1, CASZ1, RIMBP2, FBXO10, MRO, IP6K2, ATP6V1B1, DPT, LRP4, TRO, RREB1, KCTD21, BABAM2, KLHDC8B, EPHB6, ZNF502, WASHC2C, C1orf50, SLC44A5, PLA2G4C, PLEKHH2, BLTP1, ACOT8, SPRY1, GRIA3, SLC35A1, ADAP1, CALCOCO1, CFAP69, ITGB1BP2, IGFL4, KIF13A, MYBPH, OLFML2B, CORO6, HECTD4, MINDY1, TRAF5, ALPK1, SEPTIN6, IFIH1, CCDC106, ZSCAN21, RAMP2, ORAI3, ATP9A, FAM219B, DEPP1, ANO2, STARD9, ZNF219, CPAMD8, HS6ST2, SYT7, ZNF623, ACSS2, ZNF133, BRD3, NDUFA2, CXCL12, PAPLN, SIK3, MTHFR, LRRK1, RALGDS, COL4A6, C14orf93, ACAP1, LRRC3, C1QTNF5, RBM48, TRIM7, MYPN, HOXD4, BCL2L11, SIRT4, TP53BP1, C14orf132, H2BC8, PLCH1, FREM2, APOD, ATP7A, UTP14C, MTRF1, SMOC1, NT5C2, MMP24OS, C1S, SPOCK2, PPP1R13B, FOXO4, TCAF1, CHST11, TAPBPL, PCDHB2, NPPA, TMEM35A, NOVA2, ZNF792, GPNMB, FAT4, KLHDC8A, MOAP1, HSD11B1L, ADPRH, SIRT5, SSH2, SLC60A2, INKA2, ECSIT, MMUT, ALX4, SYNPO2, PARD3, MKNK2, LHPP, BMP2, APH1B, AMY2B, KIAA1671, PAX1, HS6ST1, SYCE1L, DCN, EXOG, IGFBP5, ARHGEF25, CRISPLD1, FRRS1, ITFG1, LRRC46, SMOC2, TOX2, MEF2D, NID1, MAPRE3, ATP8B3, OXSM, ZNF169, MANSC1, FAM53C, A4GALT, TUB, SLC47A1, CAT, SCIMP, VIPAS39, BACH2, KANSL1, RBP5, LXN, SLC22A5, AKR1C1, TNNC1, CHD9NB, SCUBE1, HOXD3, ZNF785, GDF7, EMC10, ZNF814, DPY19L3, PAN2, ZNF585B, ZNF404, CATSPER2, KHDC4, HCN1, PLCH2, RNF144B, BTBD2, PXYLP1, DOP1A, ENPEP, DHTKD1, ING4, VGLL4, CACNG6, CDO1, LRRC10B, ARHGAP39, ZNF445, ZNF641, FBXW8, ZNF671, APOL6, HEATR5B, MR1, TRPC3, STEAP4, OLFML2A, CYP4X1, SYN2, SLC23A3, PCBP3, CACNB1, ZNF516, S100PBP, PRICKLE1, H2AC25, TRIM17, ABLIM2, GALNT11, TBX3, PRDX2, ADAMTS9, ZCCHC18, DIPK1B, TMOD1, TLCD2, COL4A5, SAT1, DMD, PLCE1, DNAAF9, IFT122, ATP2B3, CDRT4, TLL2, IFT140, UNC5CL, ZNF83, TSPAN3, NSG1, CYBRD1, SERINC5, LRRC37A2, IGSF3, TIMP3, PIP4K2B, RBM38, HUNK, MYLK4, BRPF3, GPR153, MAPK8IP1, KCNAB3, RINL, NKTR, C1QTNF2, DDR1, MFGE8, OXA1L, KIRREL2, RSPH4A, KCNH2, RD3, C4A, LMNTD2, CHGB, NEK9, DLK1, NUDT13, C7, ABCG1, SAT2, ACVRL1, KDM5B, LINC02798, ARHGEF4, ZNF154, ATXN2, RASGRP2, SAXO2, TRAPPC6A, GDPD2, CFAP44, ZNRF3, METAP1D, ABCC9, ROBO1, XPNPEP2, LSS, ERBB3, MAPK15, SIK2, LRFN5, DIS3L, ATAT1, ADAMTSL5, GDF1, TRIM45, KIAA1217, TTYH2, FRS3, BAAT, ZNF517, SHD, SEMA6B, POGZ, GALK1, SLC17A5, ARAP1, IGDCC4, OPRK1, ZNF345, H2BC11, KDM5D, TLE4, WBP1, KLHL3, TRIM38, ZFTA, TRIM36, UQCC1, CMBL, TTC28, MYBPC2, SCRT1, PDE4A, ARHGAP9, MTFR1L, ZNF467, CTSK, ZNF69, FAM110B, NUDT16, IQCE, ALDH1A3, TAGLN3, SRGAP2, P2RX6, CA11, GRID1, SLC66A3, ZNF565, ZNF418, GJA3, CDH1, ZNF177, POLG2, GRIP2, ABCA6, FBP2, NEK5, TAS2R4, PRKAG3, DNAJA4, ANGPTL1, RGMA, ABLIM3, AKAP13, TLN2, NECAB3, WDR86, BRINP1, MCF2L, RYR2, UNC5A, DOK3, LZTS3, SHISA4, NDP, NBPF1, MGMT, CHRNB4, C3orf18, MARCHF6, KCNJ11, IQSEC2, KANK3, SPARCL1, ADGRE2, ENDOD1, BTN3A1, SEMA6A, PIK3C2B, HHIPL1, PCDHB5, GJD4, TCTA, WDR19, SHISA6, ADGRA2, PJVK, SYP, CACNA2D3, TCEA2, ANKDD1A, FN3K, SDK2, CCDC149, OAS1, CBLN3, MAMLD1, BMAL1, MIA3, CCDC180, KLHL30, RTRAF, UNC79, LRRN4CL, QARS1, TNNT1, PEX11B, ST6GAL1, VPS39, SNAP91, MSL1, RCOR2, ZNF30, FMC1, SS18L1, CPQ, PON2, TRDN, PDPN, FAM78A, FBXL22, EFNA1, H4C16, DAAM2, THTPA, NR2C2, SGCE, SPATA24, F10, PCDHB15, NEURL2, GOLGA1, OPN3, SLC16A4, TIMP4, GSTM4, PLXDC1, ZNF491, MYL11, ENPP6, ST8SIA2, ZKSCAN4, COX19, LPAR2, CDKN1A, WHRN, RAMP1, CFLAR, FAP, HADHA, ASB12, MYH6, TTYH1, PGA5, ATP10D, ABCA9, PLA2R1, COQ10A, LIPA, VLDLR, SNX1, SH3PXD2A, PPFIBP2, CYP26B1, COL15A1, DCLK2, ZNF528, C2orf42, PRODH, SHC2, NME9, RABGAP1, C1orf21, TNFRSF21, SNAI3, TSC22D3, HINFP, MYLIP, ZNF419, TMEM117, GPAT3, ETV2, SELENBP1, BEST3, ASIC1, PLXNC1, DIP2C, GLT8D2, DKK3, CYP4V2, UBE2L6, INHBB, SFRP2, HIGD2A, ANKRD10, FYCO1, PNPLA7, ABTB2, TRAF1, POLN, CBX4, LRRC32, SLC9A9, SCARA5, DENND2C, FNBP4, COL21A1, TMT1B, FAM222A, SLC7A8, CDH5, C1R, SERINC1, SNN, DGLUCY, FAM174B, CAND2, USP54, RNF130, NEB, ACBD4, TNFRSF1B, SLC25A14, PRUNE2, LSMEM1, NUTM2D, KRABD2, KCNJ2, NIPSNAP3B, ANKRD36C, ACSS1, TSTD1, ADGRB2, HSPA1A, KDM4A, CNNM2, ERAP2, TEAD4, FZD10, DNAJB2, TPP1, ERICH6B, AGPAT4, SEMA5A, EPHB1, TMEM38A, ZNF106, CEP95, SPEG, RBM33, DRC2, NPEPPS, ZDHHC22, ZNF444, C3orf52, EIF2AK3, NAV3, IQSEC1, DCHS2, FZD1, ASB9, GOLGB1, RABL2A, KIAA1328, EPHA7, SEMA3E, PCDHB16, TBC1D8, GSTM2, MPZ, SRSF6, C14orf180, PRDX5, RHOD, SAYSD1, DYNC1LI2, RBM5, BBS2, SLC5A1, APOL3, CYP27C1, NDUFA10, TRIM52, ZNF436, SETDB1, HLA-DOA, CRY2, CDS2, NEUROG2, ABCA8, LMOD1, PNMA3, KCNIP2, CASQ2, TGFBR3, SMARCC2, TM7SF2, PTPRM, KCNQ4, DCUN1D2, RECK, LRRC4, ATP2B1, ZSCAN26, C1QTNF4, NDRG2, MYPOP, SLC2A5, DGCR6, STX16, HSPA12B, MGST2, PBX4, ANKAR, HADHB, MLYCD, TEX14, SREBF2, DDX17, ROR2, MRAP2, TVP23C-CDRT4, UNC45B, TUSC3, PLAAT3, EGF, ZNF667, AP3M2, GABRA3, RHBDL3, ZNF3, FXYD1, DUSP26, MRPS25, HEBP1, DYNC1I1, HEMK2, GARIN1A, VPS45, TTC17, INTS6L, MTSS2, SORCS3, SLC16A2, SULT1C2, ELL, PAM, VWCE, ANTXR2, PTCHD4, CLEC1A, FKBP7, DACH2, THNSL2, LRIG1, IGSF9B, JPH2, IRF4, STAP2, EGFL6, ASAP3, ARHGAP25, GALNT12, KSR1, OPHN1, SLC41A2, LPIN1, RHOJ, AFF1, MOXD1, COG2, BLCAP, CLEC3B, OGT, STYXL2, ZNF837, LYSMD4, PPP1R3F, CMYA5, ARHGAP20, C4orf54, LRGUK, ZBTB16, GPR37, CDC42EP2, SYTL3, PDZRN3, OLFM2, ABHD14A, CD83, ZAP70, SYTL4, RSRP1, DHRS3, ITGA2B, CACNA1E, POLM, ZNF841, UBXN6, MARVELD3, GLI1, ARSG, MYOZ1, ARHGAP36, ARRB1, AFAP1L1, FXYD6, ADGRD1, GALC, SPON1, DELE1, SLC12A2, COL14A1, METRN, IGSF1, CBX8, SPON2, CASQ1, BCAS1, MYLK2, SLC24A4, DIO3, DSC2, CDC42EP4, PBLD, TRIM72, LSP1, ALDH2, WNT11, ENOX1, DENND2A, OPLAH, CHRND, FUT2, ZRSR2, HACD1, PTPN5, GRHPR, PINK1, LONRF2, RIGI, SLC24A3, TMEM221, GLS2, DCLK3, CLIP3, AHCYL2, KRT25, ITIH2, ZNF549, CASKIN1, CITED1, KCNH8, AMIGO1, DVL3, DUOX1, ZNF589, C11orf65, GGTA1, NEURL1, ZHX3, SETBP1, PALM, CFAP46, BORCS6, ACTA1, SLC15A2, EXPH5, LRRN1, LRRC37A3, PCGF2, GRIN1, PLD1, BBS1, MCCC1, SRGAP3, H4C9, KATNAL2, SOCS7, NPC2, TBC1D1, KCP, MYO7A, TMEM245, LETMD1, PRMT2, RTKN, REEP1, BEAN1, NEK11, EDA, ZNF559-ZNF177, BMP5, ADAMTS12, SPTBN4, TNRC6C, EMCN, KALRN, BIN1, RBM4B, ZKSCAN1, CKMT2, EPS8L1, PFKM, FAM168A, SULT1E1, UBAC2, MYH8, CYP2C8, SEMA5B, DRC4, WIPI1, ICAM5, TCERG1L, ATF7, EIF4G3, PCDHB13, MYL4, PPP1R3E, GDE1, FAN1, ZCCHC24, IL3RA, C2orf68, SDC3, NLGN3, SLC25A3, PDE6B, PYGM, FMO1, CFAP70, CACNG1, SPATA9, PTGS1, NPIPB4, PLIN4, SCN2B, SPATA18, S100A4, ARSD, TSGA10, CACNA2D1, APC2, AZIN2, TGFB3, MERTK, ZNF561, PDZD2, BTN3A3, PCSK9, RNF208, GATAD1, ADSS1, MYBPC1, CCNDBP1, PLCD4, TMEM168, SLC25A4, SCD5, GPR155, WWTR1, PDGFRA, PRR5, KCNJ8, CARD8, NHERF2, KDM6B, SMARCA2, CGNL1, CD248, AMPD1, CALML6, HTRA3, KCNMB4, ZNF582, ATG2B, CCDC9B, EMILIN3, FBN3, C3, TP53INP2, MED12, YPEL1, PTPRD, PTPN13, IL17B, STAT5A, MYL6B, ZNF211, MXD4, UST, ZNF875, FMO4, NMNAT2, TMEM176A, PRCP, CADPS2, STRIP2, ZNF75D, ANKRD44, SERPING1, VAMP1, C6orf118, PKHD1L1, HIF3A, ANKS1A, CRYL1, RGS14, KDM4C, TNMD, TSSK6, GDF10, UPF3A, CPE, GSTK1, AK1, TCEANC, KIZ, NMRK2, BTN3A2, TMEM18, FAM43B, STMN4, FBLN2, LDB3, PHACTR1, CREBBP, ACTC1, BMF, CELF4, ZBTB46, CDH23, CDON, ASB2, COL25A1, GGA2, REEP6, REC8, MYO5C, ELMO1, COL3A1, NPNT, PRRT1, MASP2, REM1, ZNF586, TRIM34, COG3, PROM2, CCDC13, EOLA1, GEMIN8, KLHL29, EVC, NPIPB5, ATP7B, MSS51, MYORG, TPM1, STARD13, CASTOR2, PLEKHH1, ZNF784, ZBTB47, FAM221A, LPL, SRSF5, COL12A1, SLC30A4, IDH2, FAM184B, STKLD1, SORBS1, GPRC5B, LRRC27, TTC13, GCSAM, ERV3-1, C1RL, TMEM132C, ACTN2, LHX1, ONECUT2, SLC15A3, NPAS2, APOBEC3F, PCSK5, TACC2, CHST1, FSD2, CYB5D2, CLASP1, STUM, ATF5, SLC17A7, B4GALNT3, JUND, GRK4, TSPAN6, ARSL, IFI6, DCAF5, SNX29, C1orf167, NAALADL2, EEF2K, MUC6, ADGRG1, FNDC5, PCDHB14, LDAF1, PCDHB10, MYLK3, PDE4DIP, SMPDL3A, LOC102724023, PVRIG, PPARA, WSB1, VANGL2, NKAIN4, TRIM54, ALK, C20orf96, MATN1, ERCC5, OGN, EBF4, PRDM11, VPS8, NUDT9, FKBP14, GYG2, ZNF70, CLEC16A, ZNF514, TECTA, RTL8C, PTPRO, LMTK1, CACNA1H, SMYD1, FBXO32, BAALC, PTP4A3, NNT, GCNA, NOS1AP, BDH2, PHETA2, PPIC, TTN, LAMA4, TRPC6, PNMT, PRKCQ, FRZB, C1orf226, POFUT3, BRF2, PDCL3, SLC4A3, ANGPT4, RDH10, NHSL1, SYNPO2L, LHFPL6, ESYT3, PDK4, APOL2, DRC11, DOC2B, TCTN1, EFHC1, OSR1, LIN7B, DLL1, RAET1E, CDA, PDK2, C17orf67, TMEM131, SSH3, TNNI1, UROS, ZNF740, CYP2J2, ACHE, TMEM8B, CBFA2T2, CCDC102A, SLC25A42, SLC13A3, ZP1, MPI, EML6, MILR1, GAS7, EEPD1, ATF7-NPFF, GRK5, MAFB, MLLT6, RALGPS1, YPEL3, ACSL1, RNF212, SIPA1L2, B4GALNT4, TMEM52, GSE1, PCDHB11, SH2B2, CCDC8, KLF15, DAPK2, WASHC2A, VSTM4, SLC6A16, CPXM1, IRF2, MARCHF9, LRRC1, TLCD5, NCAM1, SULT1A1, GOLGA6L10, ADH1C, KLHL40, TTC23L, ERVH48-1, TFAP2B, GRAMD1B, ZNF417, LUM, MPHOSPH8, SCRT2, CAMK2A, GLB1L2, BPHL, COBLL1, TLE1, SLC8A3, SOX13, VSIR, CCDC88C, AASS, TMEM260, FAXDC2, TSC1, GLUL, H2BC12, RNPC3, SGCG, TOB1, ATG16L2, TTC9, ATXN1, RNF103, FRMPD1, PAX8, NIPAL2, HSPA1B, CDKN1C, FLVCR2, NSUN6, RALGAPA2, UTS2R, PPM1H, STIM2, BCAS3, IQCK, PCYOX1, TSPAN11, CABLES1, TMEM26, HFE, H3C6, PPP2R3B, SLC25A26, MAMDC2, PIK3R2, LRRC4C, IFNGR1, N4BP2L1, MS4A8, ZNF843, ECPAS, PKHD1, DISC1, GADD45G, TMEM108, EVA1C, ABCB7, TSPOAP1, SEMA3B, PRR5-ARHGAP8, ACE, OLFML1, STAG3, ATP1A2
Column: elife-76649-supp1.xlsx-9_FILT-0_2-cluster-1-ensembl

Genes (1316): HEMK2, ZDHHC22, TMEM18, CRISPLD1, FAM219B, EMID1, AKR1C2, C14orf93, TRAF1, NSUN6, ACP6, STKLD1, WDR86, PDGFRL, CXCL12, CMBL, TRDN, KIAA1328, LRFN5, INKA2, TLCD2, ADAMTS9, ATP1A4, NHEJ1, ADGRG1, TAPBPL, PPARA, TTYH1, ERV3-1, AP3M2, CPXM1, ERICH6B, KDM5D, EMCN, GLT8D2, DMD, KATNAL2, RNF144B, COL12A1, SERINC1, TLE4, ZNF444, COL15A1, ARHGAP25, ERVH48-1, FNBP4, TRIM17, DNAJB2, NRIP2, C3orf18, MT-CO3, PCYOX1, SLC4A3, C14orf180, SRGAP2, EEPD1, GDF1, SMOC1, TRPC3, PIK3R2, CCDC180, PRR5, CCDC13, TRIM34, CCDC102A, RECK, LRRC4, DDR1, APOL6, TMEM168, ZNF404, LXN, ARHGAP39, ZNF106, C17orf67, ZNF133, PLAAT3, ADSS1, AMIGO1, PRRT1, MAFB, ANKAR, ACE, MYORG, CERS1, RREB1, C6orf118, SERINC5, LSMEM1, GALC, TRAF5, ATF7, ITIH2, EBF4, KHDC4, WBP1, FBP2, KCNH2, APOD, STX16, COG2, CYP26B1, SSH2, MCF2L, SGCA, GOLGA1, EEF2K, TNNT1, DSC2, CPAMD8, SPTBN4, RAET1E, ZNF586, LRRC37A3, HHIPL1, SEMA4B, ZNF177, ARHGAP26, ITFG1, HEXIM2, OLFML2B, NEB, PLPP7, CAMK2A, CHRND, NDUFA10, B4GALNT4, DHTKD1, STAP2, ZNF154, MT-CO1, MT-CYB, RNF130, AGPAT4, NUDT13, NHSL1, YPEL3, TRAPPC6A, SERPING1, EFHC1, ANKRD24, HOXD4, OXSM, HADHB, SIGIRR, BAAT, CD248, NECAB3, CALCOCO1, FKBP14, PPIC, HCN1, TAGLN3, ST8SIA2, ABCG1, H2AC25, MS4A8, RAMP2, BBS4, SLC15A2, NUDT16, MED12, ZNF792, ZSCAN26, MYOM1, BRD3, PHACTR1, SEMA5A, AFF1, EMC10, ZNF582, B4GALNT3, CCT6B, NPPA, SAT1, IFT140, PRCP, PYGM, ASAP3, PCGF2, STEAP4, KLHL40, SH2B2, HSPA1B, PTPRG, LRRC3, POLN, MUC6, SPAG4, MPZ, IFT122, AASS, PTGS1, CALML6, SCUBE1, SLC12A5, RSPH4A, CRYL1, RBM33, EOLA1, PJVK, MYBPC1, ADAP1, TNMD, HFE, CYP27C1, PCDHB11, NPIPB3, GABRA3, LHPP, PRMT2, SYNPO2L, REM1, NPAS2, TSPAN11, PLIN4, ALDH1A2, DISC1, PRDX2, NMRK2, IL3RA, SLC22A5, ZNF417, CACNB1, CAND2, TMT1B, SNX29, SNX1, SMOC2, KCTD13, SLC8A3, WASHC2A, FUT2, SLC24A4, ARAP1, C4orf54, ATAT1, HOXD3, LDAF1, BCL9, DIO3, SVIL, ELL, RNF212, BCDIN3D, ATP2B3, KCNIP2, LINC02798, SORBS1, C3, ZNF491, SHISA6, CYBRD1, RABL2A, PPP1R3E, HEBP1, BORCS5, CDH5, USP54, TM7SF2, PDZRN3, TTC23L, N4BP2L1, KLHDC8B, TUB, GRIN1, RHOJ, RNPC3, SPIN2B, NBPF1, NME9, ZNF436, IFI27L2, PRICKLE1, C1orf21, ATP8B3, BDH2, SPATA9, PLAGL1, NDRG2, STARD9, ZNF169, COQ10A, DCLK3, VSTM4, ENDOD1, NPC2, PLCE1, MT-ATP6, MYOZ1, POLM, NEURL2, BTN3A3, DGLUCY, BABAM2, AHCYL2, CARD8, TRIM45, TNNI1, ZNRF3, DENND2C, B3GNT9, ACAP1, WHRN, PPP1R13B, LAMA2, AKR1C1, STAG3, KCNJ8, ABCA9, POLG2, IP6K2, GOLGB1, VSIR, ZNF671, MTFR1L, TAS2R4, PCDHB15, DNAJA4, ACHE, CPQ, SPARCL1, CBX8, CHST11, PTPRM, EVC, KALRN, ADGRD1, ARSL, ZIC4, NUDT9, TBX3, LPL, TTC9, CADPS2, ZNF75D, SCIMP, RHOD, ASIC1, RBM4B, SMARCA2, SNN, MR1, UNC79, OPRK1, PLXNC1, C1QTNF2, CYB5D2, BLCAP, SULT1C2, KIF13A, ING4, UBXN6, PBX4, SLC25A27, FAN1, TRO, CCDC9B, CA11, PIP4K2B, MOAP1, PLCH2, C20orf96, CITED1, KCTD21, TMEM131, DYNC1LI2, DRC11, TOB1, NEUROD4, RCOR2, TBC1D8, OLFML1, SCD5, KIAA1671, GPRC5B, MYLK2, NEK11, IQSEC1, PCDHB14, TMEM132C, SIPA1L2, LRRC10B, HTRA3, LRRK1, FRZB, ZNF502, LRRC32, PDE4DIP, DIPK1B, TFAP2B, MSS51, SMYD1, PTPRD, FAM110B, MYH6, PLCH1, CASQ2, PRODH, NEURL1, CMYA5, CRYZL2P-SEC16B, SLC30A4, SGCE, TRIM7, FMO1, MTERF4, RAMP1, RTL8C, PCDHB5, DEPP1, OAS1, MGST3, PNPLA7, PCDHB2, TMEM52, SEMA3E, DRC2, ZNF667, CDON, BMF, PTGIS, TMEM117, SFRP2, SRSF6, ZNF589, SDK2, MAMDC2, MYL4, NR2C2, CILP, WNT11, MT-ND1, APOL2, TSC1, DRC4, KIRREL2, C2orf68, UNC5CL, KDM4C, SYCE1L, COL14A1, MPI, ITGB1BP2, TEAD4, STUM, CACNG6, CATSPER2, ZBTB16, ATP6V1B1, ATF5, SYN2, SAXO2, ZCCHC24, FBXL22, BICDL1, MT-ND4, CDK20, SLC66A3, NPNT, ZBTB46, ABCA8, NMNAT2, TRIM52, LTBP4, NDUFA2, ATP9A, IRF4, PGA5, C1RL, GCNA, ZNF843, TMEM260, KCNAB3, MIDEAS, GLB1L2, INTS6L, ABCA6, PTP4A3, OPLAH, PAM, SERINC4, NT5C2, SNAI3, ZNF784, S100PBP, ANTXR2, NR2E3, ABCC9, CORO6, UTS2R, MT-ND5, FMC1, VPS45, COBLL1, ENPP6, PARD3, CBFA2T2, JUND, ARMCX2, GRHPR, GALNT12, SCRT2, ZNF549, MMUT, FZD10, GDPD2, GJD4, ACSF2, TRANK1, DPT, MTSS2, DIS3L, CGNL1, H2BC8, GRIP2, BMAL1, PALM, SPON2, CRY2, MYL6B, PLA2G4C, ANKRD10, SSH3, MTHFR, PODN, ALPK1, A4GALT, ACSS2, AKAP13, DOCK10, AZIN2, DCLK2, IGSF9B, ZNF875, KLHDC8A, LIN7B, ZNF565, MARVELD3, FZD1, CCDC149, SLC47A1, IQCE, BIVM-ERCC5, CASTOR2, HUNK, LRRC1, NPEPPS, C4A, IFIH1, UNC45B, PDK4, PRKCQ, DVL3, HLA-DOA, REC8, PCSK9, C1orf226, RYR2, WDR19, NOS1AP, PINK1, KLHL30, ZKSCAN4, FOXO4, MAPK8IP1, TMEM8B, ARRB1, ARSG, SULT1E1, MYLK4, SYP, PCDHB10, CHD2, KDM6B, ATG2B, SREBF2, FAM222A, KRABD2, PDCL3, ZCCHC18, MOXD1, HS6ST2, AGAP2, KDM4A, KCNMB4, SLC7A8, C7, GYG2, ADAMTS12, TTC28, NSG1, BCAS3, TP53BP1, H3C6, VWA1, DOK3, UBE2L6, COL21A1, LETMD1, ANGPT4, COL25A1, FAM221A, KSR1, CACNA2D3, FBXO10, TRPC1, PCDHB16, SPEG, HSPA1A, ASB2, SLC17A5, ANO2, PPP1R3F, SRPK3, SLC25A14, ZNF419, VIPAS39, ZNF70, PNMA3, NID1, RHBDL3, TRPC6, ZNF69, TOX2, TSPAN6, FAM168A, SLC24A2, MARCHF9, GRIA3, SS18L1, SLC25A12, ACTC1, OSR1, NIPAL2, TPP1, CASZ1, METAP1D, LRP4, SIRT5, LIPA, IL17B, DYNC1I1, GGA2, HSD11B1L, GDE1, ATXN1, GSTM4, LSP1, MKNK2, GGTA1, SH3PXD2A, PON2, FRS3, CLCN4, SHC2, LIMD1, MSL1, DHRS3, MRPS25, TCTA, GPNMB, FYCO1, ZHX3, NCAM1, PBLD, MYLIP, C11orf65, GAS2, ATP1A2, GDF7, CDS2, SIK3, BCAS1, RINL, PHETA2, AK1, LRGUK, MYH8, ZNF514, TGFBR3, HSPA12B, BTBD9, GLI1, TECTA, CNNM2, LHX1, TNRC6C, AFAP1L1, PRR5-ARHGAP8, C1QTNF4, MT-ND4L, PLD1, CYP4X1, ARHGAP36, METRN, FRMPD1, SPATA18, SLC2A5, BIN1, PXYLP1, TIMP3, FAM53C, ZNF841, ACBD4, NEUROG2, DOP1A, SEMA5B, PEX11B, OPN3, GCSAM, MYL11, WIPI1, ZNF740, ZNF528, CDKN1C, CLASP1, ALKBH7, PRDM11, THNSL2, ABHD4, MPHOSPH8, H2BC11, SHISA4, SLC44A5, IGFL4, TLL2, CTSK, LHFPL6, SCRT1, PTPN5, CLIP3, OLFM2, NPIPB5, C14orf132, CFAP70, VPS8, TEX14, PPFIBP2, RBP5, PROM2, VLDLR, GRAMD1B, TVP23C-CDRT4, FBLN2, MRO, ZNF19, CACNA2D1, EDA, EPHA7, ATXN2, BTN3A1, ONECUT2, DAPK1, IGDCC4, SAYSD1, FXYD1, ITGA2B, NEK5, POFUT3, HIF3A, VAMP1, DCUN1D2, SOCS7, HS6ST1, CEP95, RIMBP2, RBM5, NHERF2, PLA2R1, GSN, RBM48, PTPRO, TMEM176A, LPIN1, BRPF3, TSC22D3, PXMP4, PDZD2, CACNA1H, YEATS2, EXOG, SULT1A1, RFLNA, CDRT4, APH1B, IQSEC2, COL4A6, PAPLN, LRRC46, SIK2, H4C9, ALDH2, KANSL1, ELMO1, CLU, CFAP46, CASQ1, WASHC2C, ZNF467, TIMP4, DLK1, TTYH2, BAALC, SMARCC2, MAMLD1, ROR2, CBLN3, RTKN, SNAP91, PFKM, SPRY1, MATN1, MT-ND6, TMEM38A, RNF103, ARSD, SEMA6B, DCHS2, LRRN1, CAT, COL4A5, BMP5, RABGAP1, LRRC4C, PDPN, GPAT3, SLC6A16, NNT, KCNJ2, TTLL11, KLHL3, HIGD2A, GALNT11, ERBB3, SOX13, KRT25, GRK5, PRKAG3, CDO1, H2BC12, JPH2, PCSK5, SLC25A3, SORCS3, ALK, ARHGEF4, BEAN1, SEMA4G, SLC16A4, LRRC37A2, UNC5A, STYXL2, STIM2, VWCE, SPATA24, ADH1C, LUM, ZNF516, AJAP1, KANK3, ECPAS, DAAM2, DOC2B, TRIM54, CYP2J2, AMY2B, ZNF785, GRK4, ZFTA, C1R, IRF2, CKMT2, OGN, STMN4, SELENBP1, BTBD2, EVA1C, LPAR2, COX19, CA4, HACD1, REEP6, PLEKHH2, FAM174B, ZNF418, UROS, CCDC8, TMEM245, APOL3, SCN2B, KCNJ11, TBC1D20, DGCR6, LSS, PDE6B, SEPTIN6, CLEC1A, PAN2, HADHA, NPIPB4, ANKRD36C, ANKS1A, OLFML2A, DACH2, DKK3, RTRAF, BCL2L11, MERTK, PPP2R3B, CD83, MYO5C, PAX8, TTC13, SEMA6A, DIP2C, VGLL4, SRGAP3, FAT4, RASSF2, MT-ND3, LRRN4CL, BMP2, MILR1, SLC16A2, PRUNE2, TGFB3, UST, TACC2, MYT1, ARHGAP9, TCEA2, EPHX2, APC2, LMNTD2, PRDX5, PIK3C2B, DCN, EIF4G3, SAT2, CYP2C8, KCNH8, TNFRSF1B, BEST3, EGF, NEK9, FSD2, BRINP1, NKAIN4, TMEM221, TP53INP2, MMP24OS, FAP, PDK2, GSE1, FAM184B, CDH23, GALNT3, MYO7A, MLLT6, GSTM2, CDC42EP2, FAM78A, PPM1H, MXD4, ABTB2, KLHL29, SLC15A3, LAMA4, TUSC3, CLEC3B, ARHGAP20, HINFP, SYT7, MAN1C1, EGFLAM, TCTN1, XPNPEP2, ZNF219, GPR37, ZNF623, TUBB4A, INHBB, FKBP7, KIZ, NKTR, STARD13, KDM5B, CCDC127, EIF2AK3, MIA3, TBC1D1, CLK1, ETV2, GADD45G, CELF4, TRIM72, ENOX1, ST6GAL1, MGST2, ICAM5, CCDC88C, MASP2, ALX4, NDP, IFI6, SLC25A4, ZBTB47, FXYD6-FXYD2, ZNF3, ZNF814, IGSF3, RDH10, CFAP69, SPON1, RNF208, PTPN13, SLC12A2, SLC24A3, AMPD1, ATP10D, CACNA1G, F10, GPR155, RGMA, ROBO1, NOVA2, SLC17A7, GVQW3, GDF10, BBS2, ERCC5, UBFD1, GAS7, LONRF2, APOBEC3F, C2orf42, MANSC1, DUSP26, SLC35A1, RASGRP2, KLF15, PVRIG, KCP, ZNF641, SVEP1, CDKN1A, ALDH1A3, GRID1, ADAMTSL5, PKHD1, OGT, DCAF5, S100A4, NPY, WWTR1, COLEC12, BACH2, TMEM26, PLCD4, MARCHF6, NUTM2D, LRIG1, MEF2D, C1QTNF5, TLE1, SLC25A42, MYBPC2, QARS1, MT-ND2, MINDY1, SLC60A2, GARIN1A, NLGN3, NDUFB1, ATP7B, SLC9A9, RALGDS, IFNGR1, C1S, OXA1L, SYTL4, PLXDC1, TCERG1L, ASB9, ATG16L2, ADPRH, DELE1, KCNQ4, SLC29A4, EMILIN3, SLC5A1, ACTA1, CREBBP, MTRF1, RBM38, GPR153, PLAC1, DUOX1, FBXO32, IDH2, C3orf52, FMO4, FRRS1, ZAP70, FREM2, CACNG1, TNFRSF21, ANKDD1A, TSPOAP1, ABLIM3, ABHD14A, BBS1, POGZ, GLS2, MAPK15, SLC35D2, C1orf167, ENPEP, SLC6A1, ARHGEF25, DEAF1, PDE4A, UTP14C, ACSL1, ECSIT, MYPOP, ZNF559-ZNF177, FN3K, ZNF585B, BLTP1, BTN3A2, EXPH5, RALGAPA2, RIGI, SGCG, LRRC27, ZKSCAN1, EML6, THTPA, DST, DENND2A, ORAI3, TRIM38, OPHN1, GLUL, MAPRE3, ABCB7, CDH1, SEMA3B, YPEL1, PDGFRA, MLYCD, LMTK1, TTC17, ACSS1, TMEM35A, DOK7, LDB3, ZRSR2, PTCHD4, DAPK2, SDK1, STAT5A, RD3, CHST1, MRAP2, TLCD5, ZNF837, SDC3, SIRT4, SPOCK2, PLEKHH1, RALGPS1, SLC25A26, CFAP44, ZNF211, RGS14, SETBP1, PAX1, CDC42EP4, FBXW8, TNNC1, ZDHHC11B, LYSMD4, CDA, CCNDBP1, ZNF83, COL3A1, ESYT3, BORCS6, CACNA1E, SRSF5, TSPAN3, ZNF517, ZNF345, SYNPO2, TPM1, SMPDL3A, BECN1, ATP2B1, ADGRE2, TMEM108, GEMIN8, ACOT8, ACAD11, CCDC106, CABLES1, GJA3, CHGB, STRIP2, EPHB1, AIF1L, NXPE3, VPS39, ZNF561, SLC23A3, MGMT, EFNA1, UBAC2, IQCK, MCCC1, GNAS, SCARB1, UPF3A, EGFL6, POLR2J3, NIPSNAP3B, PCDHB13, ZSCAN21, TCAF1, REEP1, IGSF1, FAM43B, CCDC3, ANKRD44, ACVRL1, SHD, ADGRA2, LOXL4, SEC14L5, MYPN, DLL1, ZNF445, LZTS3, ZNF30, GOLGA6L10, TSSK6, MFGE8, TSGA10, SLC13A3, ANGPTL1, GATAD1, LMOD1, ZP1, SETDB1, SLC41A2, CHRNB4, CUBN, GSTK1, DPY19L3, FLVCR2, PNMT, ASAH1, DDX17, TTLL1, EPS8L1, WSB1, P2RX6, TTN, SCARA5, RSRP1, BRF2, UQCC1, ADGRB2, DNAAF9, FBN3, CASKIN1, MYLK3, GALK1, TLN2, ATP7A, CFLAR, TRIM36, CLEC16A, EPHB6, ACTN2, LOC102724023, TSTD1, BPHL, CPE, FXYD6, NAV3, PPP1R1B, PKHD1L1, SYTL3, MYBPH, ERAP2, COG3, FAXDC2, ATF7-NPFF, VANGL2, HEATR5B, PCBP3, TCEANC, IGFBP5, ASB12, C1orf50, ABLIM2, KIAA1217, TMOD1, FNDC5, NAALADL2, CYP4V2, HECTD4, CBX4
Column: elife-76649-supp1.xlsx-9_FILT-0_2-cluster-1-gene_name

Genes (760): ITGA11, CBARP, CROCC, GAB3, SH3BP2, HIF1AN, NXF1, GALNT8, GRAMD1A, ELMO2, LRFN3, CHPF2, GATD1, MAST2, ZNF575, PRSS53, DISP2, RGL2, ECI1, NPHP4, SPAG8, MC1R, SLC5A2, SLC27A5, CORT, BSDC1, SLC25A20, NPR2, B3GALT6, SLC16A13, MTMR11, POMGNT2, USF1, SPTBN5, TAF1, ATOSB, WLS, CAPN1, ERO1B, POR, STING1, ASPSCR1, STK11IP, UCKL1, TRIM46, MAP1A, HPS1, PTPRK, ZSWIM4, PEX10, ZDHHC9, ANTKMT, BARX2, PLXNA3, SHF, PPFIA3, CAMK2G, SGSH, ZNF205, SPG7, UNKL, EIF4EBP3, ATP6AP1, CCDC74B, SFXN2, CSKMT, HYKK, PLXNB2, SLIT3, COL6A2, TMEM101, LTB4R, TBC1D9B, TMEM240, DPH1, RET, ANAPC2, RNASEK, TPRN, SEMA4C, TSKU, TK2, SAMD10, ABHD17A, PILRB, MAST1, EML2, GORASP1, TSPAN5, KLHL21, TMCC2, EXOC3, RAB4B, GMIP, MAPK13, PLEKHJ1, ADAMTS2, ALKBH6, CIITA, APBB3, TEPSIN, KLHL17, ACACA, DHRS13, EDEM3, TAFAZZIN, SDF2, HEXA, SLC38A10, TNFRSF10C, CORO7-PAM16, ZNF346, TMCO4, CPVL, TMEM175, TSNAXIP1, KRABD3, LY6G5C, NUP210, GNB3, MSMP, HLA-E, TBX19, ZNF316, ATP2A3, SNRNP70, ADGRA1, ADCK1, PELI3, TCIRG1, TMEM234, GLYCTK, HECTD3, SAMD4B, TYK2, SLC39A13, CCDC24, S1PR2, MROH1, NME3, BRD8, SLC12A4, MIGA2, JPH4, ANKFY1, PPP6R2, AOC3, CST3, RETSAT, CDH11, NABP1, ATCAY, SPARC, DECR2, ASTN2, HSD17B1, CTSA, ZFTRAF1, SERPINI1, LAT, RHOT2, SIRAL2, SZT2, TEP1, MOSPD3, PDCD6, TMSB4Y, SLC48A1, WDR45, RNF121, FASN, TIGD5, SFSWAP, DALRD3, LRRC24, NCDN, TECPR1, ZFAND2B, TOP3B, NOXO1, ZNF619, RGP1, BBLN, CPSF4L, PAX2, PPP1R26, EHMT2, BNC2, DIDO1, CHRNA4, GSDMD, MAPK11, ZSCAN18, CDAN1, MMP24, COL7A1, METTL22, NAV2, TMEM50B, DCAKD, TRMT2A, TNFSF12, LRCH4, S1PR3, ZNF696, MAPK12, ADAT3, RHBDD3, NAGK, EDEM2, TESK1, TEX264, OLIG3, TST, TNRC18, INSYN1, GRIN3B, TOM1L2, L3HYPDH, CLEC11A, SLC26A11, OGFOD3, CIAO3, WDR90, SMUG1, NBPF8, AFF2, MEGF8, SFI1, CYBC1, UNCX, CEACAM19, NDUFS7, PRICKLE3, GDNF, FGFR4, NCBP3, MIEF2, TTYH3, POMT1, STOML1, PHF8, NAT14, TRAPPC12, PIGG, FGFRL1, ZDHHC8, GPSM1, SERINC3, DGCR6L, GPHRB, TRAFD1, RAPGEF3, MXRA5, TAOK2, CNBD2, ZMIZ2, APBB1, SMG6, SELENOO, CTNS, ROGDI, EFEMP2, CCDC200, TMEM259, SLC45A1, PAOX, CD72, PPP1R37, ATF6B, SCAMP2, ANKRD61, PI4KB, YY1AP1, YIPF3, NR2F1, SLC50A1, PCYT2, RANBP10, DNAJC30, FAHD2B, SRRM3, ANAPC5, DBN1, ANKHD1-EIF4EBP3, ACADVL, LMO7, ABCC10, EXOC6B, IFT20, NPTX2, USP20, PSMB10, ZXDC, HERC2, RFX1, SCN1B, EIF2D, ZNF44, KRTCAP3, UPK3BL1, TUBB2A, PLCG1, ZCCHC4, ATP6V0A1, SLC45A4, TMEM178A, WDR11, FAIM2, ARHGEF40, VPS9D1, TEAD2, ZFYVE27, WDR73, OGFOD2, RGMB, HLA-DMA, SEMA3F, PEX39, SPRN, ZSWIM3, SUSD1, GLG1, GNS, INPP5K, IGFBPL1, DDX60L, ZNF16, ARMH3, SAPCD1, BCL2L2-PABPN1, BAHCC1, SACK1H, CLN8, POLR3H, MSANTD2, AMH, NPC1, CARD19, NBPF9, GK5, GOT1, WDR6, GIGYF1, TMEM185A, RHBDF1, SLC37A4, ZNF865, NBEAL2, NEURL4, TOR2A, MRI1, OAF, RPS6KL1, IBA57, SMO, NOL4L, EFNA4-EFNA3, CDH4, TMEM79, ARFGAP1, MAPK7, LPCAT3, MTA1, RNF44, GLI4, MAN2A2, UVRAG, FCHSD1, FADS3, MOV10, FLCN, ADAMTS7, SRRM2, ZBTB7B, CTDSP2, SCN8A, PHKA1, WRAP73, CNPPD1, FHIP1B, UBE3B, ZBTB3, CAPN10, SNORC, CENPT, ZNF26, FAM151A, KIF3C, RASSF7, ATG2A, EFNA3, CHMP4A, MRPS5, ULK3, AEBP1, CHKA, ANKMY1, IKBKE, DMAP1, XKR7, SEZ6, LMAN2L, ACTRT3, TPPP, COL11A2, LRP5, PTPRU, KRABD4, DAGLA, TIAM2, GBGT1, MAP2K7, SCAP, PTK7, KAZALD1, STAB2, COG4, USP19, ETFB, ZNF761, DNER, SLC9A8, AKR1A1, SLC6A17, ZNF786, PEX6, ATG4B, MAN1B1, PGLS, DIP2A, CAMTA2, PLEKHG2, GABRE, DNASE2, HERC6, TMEM86B, PDXDC1, ELP2, IVD, SLC75A1, MCM3AP, NPDC1, WDR25, LRFN1, NLRC4, SLC23A2, STRIP1, KYAT1, APBA2, ARHGAP45, MTG1, CCDC93, RNF123, ZNF778, FGFR1, SMARCD2, SPACA9, ULK1, GNRH1, NAA40, ADARB1, POMGNT1, UVSSA, KMT2B, PARVB, TMEM200B, INTS3, CLCN7, TRIO, TNS2, VARS2, TNFAIP2, STAT5B, ING5, GLB1, COG7, NUCB1, RAB11FIP3, VPS16, NDRG4, GRN, LY6G5B, ABHD16A, ABHD15, ZFYVE21, TMEM9, CD276, KLHL25, CELSR1, VPS11, SHROOM4, ADCY6, ITGA9, LPCAT4, DNAJC13, RABEP2, CIC, CREB3L1, ACVR1B, IL17RC, DMKN, TAF6L, ZNF18, LTB4R2, FSTL1, ATP1A3, S100A1, SUGP1, HECW2, TRPV3, EXOC7, NQO2, CD81, PLPPR2, VPS51, POMT2, CDK11A, SLC8B1, ITM2A, COQ4, KIF13B, KIAA1755, ANKHD1, TTC38, PGS1, TYMP, SUMF1, PLXNA1, NXN, RXRB, HELZ2, IFT172, GGA1, U2AF1L4, RETREG2, DBP, ARHGAP33, SLC12A9, TMEM171, ZNF384, SYMPK, LARGE1, RAB24, ETHE1, NIT1, MSH5, GMPR2, PPT2, P3H4, RUSF1, DGAT1, PHKG1, CHD5, PIGS, KCTD2, COL9A2, OSGEP, AMDHD2, TPGS1, ANO7, NALF2, SARDH, UCHL1, LARP6, IL17RA, KDELR3, FAM234A, FASTK, BRF1, XYLT2, POU3F1, STARD3, ATP1A1, CALHM2, IL6R, LMTK3, ISG15, FBXO41, CPLANE2, LRRC14, LIN37, CNOT12, DAB2IP, PNPLA6, BICRA, LGMN, NAGLU, RFNG, FKBP10, KPTN, TAF1C, KCNK3, CTC1, SPSB3, TNFSF13, ABTB1, IFI35, GRINA, ELAPOR1, FAM193A, ADCK5, COL6A1, UNC93B1, SLC38A12, SERHL2, TM9SF4, FBH1, FHIP2B, OXLD1, PNN, RECQL5, CAMSAP3, ARID5A, ABCA3, CYGB, DGKQ, APLP1, MSRA, CHST12, INVS, P4HTM, SPPL3, DEDD2, SRRM5, ANKRD13D, SLC4A11, DHRS4, TSEN54, SLC5A3, APOBEC3D, LAMA5, PLCB2, IFNAR2-IL10RB, ZNF276, EXTL3, KAT2A, DLG5, COL26A1, ABCB6, FMNL1, ZNF646, ESRRA, SUPT6H, SFXN4, TMEM161A, TGM1, EP300, DDB1, IFITM10, GLT8D1, PPP1R17, ASPHD1, SMG1, HES4, HSPA12A, LTBR, GGA3, CPNE1, SYVN1, RBCK1, PPOX, NBPF15, PARP12, LRIG3, CUX2, LAT2, FBXO24, CC2D1A, POFUT2, COL13A1, DPP7, RING1, TMEM129, PIGU, ZNF580, CDH24, PRCD, FBF1, SCG5, CYTH3, IKBKB, AMIGO3, ZNF783, ZMYM3, CISH, EXD2, PIDD1, FSTL4, ANTXR1, CTRL, GTF2IRD1, TSLIG3C, ACP2, KCNA6, NPTXR, NDUFB11, UNC13A, CSMD2, SLC26A6, POU6F1, CEMP1, CCND3, AGAP3, KDELR1, PLD2, AARSD1, TSPYL2, HAGHL, KANK2, NUDT16L1, GDF9, ZFYVE19, USP21, ZACN, MCAM, PLXND1, SLC8A2, PLD5, TEX22, MAP3K6, OSBPL7, ZNF524, ZDHHC24, CEMIP2, GPR107, ATP2C1, CTSD, ZNF324, TMCO6, NFKB1, ZSWIM9, DNAAF1, CNTNAP1, PLEKHG4, HIP1R, DNAJC1, AGAP6, ADAMTS16, BAZ2A, CRAT, BFSP1, CCDC97, JAK3, KCNA2, EHD1, SLC20A2, FHL3, KCNB2, PPP2R5B, TP53I13, FHIP1A, PLPP5, MPP1, MINK1, A1BG, SHISA3, SYT5, RETREG3, TARBP1
Column: elife-76649-supp1.xlsx-10_FILT-0_2-cluster-2-ensembl

Paper: PMC9377800 (part 1 of 8)
